Paper: PMC11466272
Gene lists read by software from the paper's tables and supplementary files (Rummagene). Names were converted to human gene symbols, whatever the organism studied; row order is not kept.

Column: EDM24-0065.nxml-Table_2-Gene
Genes (11): HNF4A GLUD1 HNF1B ABCC8 INS GCK HNF1A INSR KCNJ11 HADH SLC16A1
